Source: Rummagene, which extracts columns of genes from supplementary tables. Genes are given as human symbols even where the study used another organism, and not in the table's order.

Genes (16): MYH9, MINPP1, A2M, GC, F13A1, CCL26, PPIC, C1S, LBP, COL1A1, COL1A2, SPP2, TKT, CDH11, CDH5, TF
Column: fphys-12-712694.nxml--Symbol
Caption: differentially abundant (p < 0.05) at 4 (Table 1) and 8 wks of age (**Table 2**)  Plasma protein biomarkers in WB at 8 wks of age compared to ConMYH9LBPTKTF13A1MINPP1CCL26SPP2CDH11COL1A1PPICCOL1A2GCA2MCDH5C1STF

Paper: PMC8339902
